Source: Rummagene, which extracts columns of genes from supplementary tables. Genes are given as human symbols even where the study used another organism, and not in the table's order.

Genes (5): C2 C3 C4A C5 C6
Column: DataSheet1.docx-0-Unnamed_0
Caption: Click here for additional data file

Paper: PMC8784844
